Paper: PMC3185528
Gene lists read by software from the paper's tables and supplementary files (Rummagene). Names were converted to human gene symbols, whatever the organism studied; row order is not kept.

Column: viruses-01-00873.nxml--Host_factor
Caption: activity in vitro [53]. Thus, INI1 is a candidate cellular factor regulating RTC/PIC activity (**Table 1**)  Summary of host factors that affect reverse transcriptionINI1SAP18HDAC1Gemin2HuRAKAP149TOP1APOBEC3GDHX9 (RHA, RNA helicase A)
Genes (6): AKAP1 SMARCB1 SAP18 APOBEC3G TOP1 HDAC1
